Paper: PMC4312030
Gene lists read by software from the paper's tables and supplementary files (Rummagene). Names were converted to human gene symbols, whatever the organism studied; row order is not kept.

Column: pone.0116737.s001.docx-0-Protein_Domain
Caption: Bonds. The characteristics of the disulphide bonds of native human plasminogen are summarized in **S1 Table**  Characteristics of the disulphide bonds in human plasminogen.The solvent-accessible surface area (ASA) of the cysteine residues, classification and the protein domain are described for each of the disulphide bonds of the full-length native human plasminogen.(DOCX)  Click here for additional data file
Genes (5): KRT1, KRT5, KRT4, TFF2, KRT3
